Source: Rummagene, which extracts columns of genes from supplementary tables. Genes are given as human symbols even where the study used another organism, and not in the table's order.

Genes (6): SLC2A7 FGD5 CENPQ QTGAL PRRG2 SPATC1
Column: 12920_2018_345_MOESM1_ESM.docx-1-Gene
Caption: association analyses in multi-threaded manner. Statistical analyses implemented in WISARD are listed in Table **1**  Supplementary Text. Table S1. Accuracy of WISARD’s implementation. GAW18 dataset was analyzed with WISARD and existing toolset. Then P-values from WISARD and existing toolsets were compared, and averages of their differences were obtained. Regression and Fisher’s exact test from WISARD were compared with results from R. Table S2. List of significant genes from statistics implemented in WISARD. famVT and cFARVAT-o are newly proposed methods. (Chr = chromosome, # var. = number of variants in the gene, MAC = sum of minor allele count). Figure S1. Multithreading efficiency of WISARD analyses with varying number of threads. Acceleration folds of the nine analyses with (A) 2 threads, (B) 4 threads, and (C) 8 threads were obtained. X and Y axes respectively represent chromosomes of GAW18 dataset and acceleration folds compared to the single-thread execution time. Solid lines represent observed acceleration folds of nine different analyses, and red dashed line represents upper limit of speedup with given number of threads. Regression and Fisher tests by WISARD were compared with results by R. (DOCX 138 kb)

Paper: PMC5918457
